Source: Rummagene, which extracts columns of genes from supplementary tables. Genes are given as human symbols even where the study used another organism, and not in the table's order.

Genes (577): ABCF3, ABI2, ACAT2, ACLY, ACOT13, ACOT7, ACY1, ACYP1, ADH5, ADISSP, ADORA2B, AHCY, AHSA1, AK3, AKR7A2, ALG3, ALG5, ANAPC7, ANGEL1, ANP32B, APEH, APEX2, ARHGAP1, ARL6IP1, ARPC1A, ARPP19, ASF1B, ASPM, ASRGL1, ATP1A1, ATP5MC1, ATP5MC3, AURKA, AURKAIP1, AURKB, AZIN1, BIN3, BIRC5, BLM, BMS1, BRCA1, BRD2, BUB1, BUB1B, BUB3, BUD23, C1QBP, CAD, CALR, CAPRIN1, CBFB, CBX1, CBX3, CBY1, CCNB1, CCNB2, CCNC, CCND1, CCNE2, CCP110, CCT4, CCT6A, CCT7, CCT8, CDC20, CDC25B, CDC25C, CDC6, CDCA3, CDCA8, CDK11A, CDK2, CDK4, CDKN3, CDS2, CDT1, CENPA, CENPF, CENPM, CENPN, CEP43, CEP55, CFAP20, CHAF1A, CHAF1B, CHCHD2, CHD4, CHEK1, CIT, CKAP2, CKAP5, CKS1B, CKS2, CMC2, COQ7, CORO1C, COX8A, CPNE1, CPSF6, CSE1L, CSNK2A1, CSTF2, CTCF, CTNNAL1, CTPS1, CTR9, CTSV, CYB5B, CYP51A1, DCAF7, DCK, DCPS, DCTD, DDRGK1, DDX23, DDX39A, DDX49, DDX5, DGUOK, DHCR7, DHFR, DHX15, DHX16, DHX29, DIAPH1, DLAT, DLGAP5, DNAJA1, DNAJB1, DNAJC7, DNMT1, DONSON, DTYMK, DUSP6, DUT, E2F1, EDC4, EEF1B2, EFCAB11, EI24, EIF2S3, EIF4A1, EIF4EBP2, EIF4H, EIF5B, ELAC2, EMP2, ENO1, ENY2, ERAL1, ERH, ERLIN1, ESPL1, ETNK1, ETV4, EWSR1, EXO1, EXOSC9, EZH2, FAF2, FAH, FAM234B, FAN1, FANCA, FANCG, FARSA, FAS, FASTKD4, FBXO5, FDPS, FEN1, FH, FKBP3, FKBP4, FOS, FOXD1, FOXM1, FTSJ3, FUBP1, FUS, FXN, G3BP1, G6PC3, GCN1, GEMIN4, GGCT, GGCX, GINS2, GMNN, GNAI3, GNG4, GRWD1, GTPBP1, GTSE1, H2AX, H2AZ1, H2AZ2, H3-3B, HACD2, HAT1, HMBS, HMCES, HMGB1, HMGB2, HMGB3, HMGCR, HMGN2, HMMR, HMOX2, HNRNPA1, HNRNPA2B1, HNRNPAB, HNRNPC, HNRNPD, HNRNPDL, HNRNPF, HNRNPH1, HNRNPK, HNRNPM, HNRNPR, HNRNPUL1, HRAS, HSBP1, HSP90AA1, HSP90AB1, HSPA14, HSPA4, HSPA8, HSPH1, ICMT, IDH3B, IFNGR2, ILF2, ILF3, ILKAP, IMMT, IMP4, ING1, INHBC, INSIG1, IPO4, IPO5, ISOC1, JADE1, JMJD6, JPT1, KATNA1, KCTD2, KCTD3, KDELR3, KHDRBS1, KIAA0930, KIF11, KIF14, KIF15, KIF20A, KIF2C, KIF4A, KIFBP, KIFC1, KLF2, KPNA2, KPNB1, LAP3, LARS2, LBR, LDHA, LMNB1, LPIN1, LRRC59, LSM1, LSM5, LSM6, LUC7L3, MACROH2A1, MAD2L1, MAGOH, MALT1, MAPK1, MCM10, MCM2, MCM3, MCM4, MCM5, MCM6, MCM7, MDC1, MED28, MELK, METTL13, METTL3, MFN2, MICA, MIS12, MIS18A, MKI67, MKKS, MOB1A, MOB4, MPC1, MPDU1, MPP2, MRPL11, MRPL18, MRPL19, MRPL20, MRPL23, MRPL24, MRPL9, MRPS18A, MRPS18B, MRPS7, MRS2, MRTO4, MSH2, MSH6, MSMO1, MTF2, MTHFD1, MYCBP, NAE1, NAP1L4, NASP, NCAPH, NDC80, NDUFA6, NDUFB6, NEK2, NELFB, NELFCD, NMT1, NOLC1, NOP56, NPRL2, NPRL3, NSL1, NUCLEOLIN, NUDC, NUDT15, NUP107, NUP153, NUP155, NUP188, NUP50, NUSAP1, NXF1, NXT2, OAZ1, OIP5, ORC6, PABPN1, PAICS, PAPOLA, PAQR3, PARK7, PBK, PCLAF, PCMT1, PCNA, PCNT, PDAP1, PDCD5, PDHA1, PEX14, PGAM1, PGRMC1, PHF10, PITPNB, PLK4, PMVK, POLA1, POLA2, POLD1, POLD2, POLE2, POLE3, POLG, POLG2, POLR1E, POLR2A, POLR2E, POLR2L, POPDC2, PPAT, PPID, PPIH, PPM1G, PPP2CA, PRC1, PRDM2, PRDX2, PREP, PRIM1, PRKAR1A, PRKDC, PRMT5, PRNP, PRPS1, PRPS2, PRPSAP2, PSMB1, PSMC3, PSMC3IP, PSMD1, PSMD14, PSMD3, PSMD7, PTBP1, PTDSS1, PTMA, PTS, PTTG1, PWP2, R3HDM1, RABEPK, RACGAP1, RAD51, RAD51AP1, RAD51C, RAN, RBM14, RBM15, RBM25, RBMX, RCC1L, RDH11, RFC1, RFC2, RFC3, RFC5, RGS19, RNASEH1, RNASEH2A, RNF34, RNF4, RNF8, RNPS1, RPA2, RPA3, RPIA, RPP40, RPUSD2, RRM1, RRM2, RUVBL1, SAE1, SART3, SDF4, SDHC, SEC23B, SEPHS1, SF3B3, SFPQ, SFXN1, SHCBP1, SIGMAR1, SIVA1, SKP1, SLBP, SLC16A1, SLC19A1, SLC30A5, SLC37A4, SLC39A8, SLIRP, SMARCA4, SMARCA5, SMARCB1, SMARCD2, SMC1A, SMC4, SMURF2, SNRNP40, SNRPA1, SNRPB, SNRPC, SNRPD1, SNRPF, SNRPG, SNU13, SOD1, SOD2, SP2, SPAG5, SPC25, SPRY4, SPTSSA, SRRT, SRSF1, SRSF2, SRSF3, SRSF7, SS18L2, SSRP1, STIP1, STOML2, STRAP, SUMO2, SUPT16H, SUV39H1, SYNCRIP, TACC1, TACC3, TAF11, TARDBP, TCERG1, TCF3, TCOF1, TCP1, TDP2, TFDP1, TFIP11, TGDS, THOC7, TIAM1, TIMELESS, TIMM13, TIMM23, TIMM8B, TK1, TLK2, TMA7, TMEM14B, TMEM165, TMEM50B, TMEM97, TMPO, TNPO2, TOMM22, TOP2A, TOP3A, TOR3A, TPX2, TRA2B, TREX2, TRIP13, TRMT112, TRMT5, TSR2, TTK, TUBA1B, TUBA1C, TUBB, TUBG1, TUBGCP3, TWF2, TYMS, U2AF1, U2AF2, UBAP2L, UBE2C, UBE2G1, UBE2K, UBE2L3, UBR7, UMPS, UPF1, USP1, USP10, USP13, USP33, USP39, USP7, UTP18, VCP, VDAC3, VRK1, WBP11, WDR82, XRCC5, YLPM1, ZBTB17, ZCCHC14, ZNF165, ZNF207, ZW10, ZWINT
Column: pgen.1001231.s008.xls-Tabelle1-Gene_Symbol
Caption: related to cell cycle regulation, indicating a link between this process and transcriptional control (**Table S3**)  Table of genes in U0126-responsive clusters. Affymetrix probe-set ids, gene symbols and normalized expression of genes in cluster 02, 10, 13 and 23.(2.04 MB XLS)  Click here for additional data file

Genes (1092): AASDHPPT, ABCB1, ABCE1, ABCG2, ACAA2, ACHE, ACOT13, ACOX1, ACP1, ACSL1, ACSL3, ACTB, ACTL6A, ACTN1, ACVR1, ADGRG6, ADH1B, ADH5, ADM, ADNP, AGXT, AHCY, AHR, AHSA1, AIMP1, AKAP11, AKR1B10, ALCAM, ALDH5A1, ALG8, AMD1, ANAPC13, ANK3, ANKRD12, ANKRD17, ANP32A, ANP32B, ANP32E, ANPEP, ANXA3, ANXA5, ANXA7, AP2A2, AP3S2, APLP2, APOBEC3B, AQP8, AREG, ARF3, ARHGAP8, ARID5B, ARL1, ARPC3, ARPP19, ASAP2, ASCC3, ASNS, ASS1, ASXL1, ATF2, ATIC, ATP1B3, ATP2B1, ATP2C1, ATP5MF, ATP5PO, ATP6V0C, ATP6V0D1, ATP6V1D, ATP6V1G1, ATP8A1, ATR, ATRX, ATXN10, ATXN2, AURKA, AVL9, AZIN1, AZU1, B2M, B4GALT2, BACH1, BAG5, BARD1, BAZ1A, BBX, BCAM, BCAS1, BCAS2, BCL3, BCLAF1, BECN1, BET1, BHLHE40, BMI1, BMP2, BMP4, BOP1, BRD4, BRD8, BTF3, BTG2, BUB1B, BUB3, BZW1, C1QL1, C4A, CA12, CA2, CA4, CACNA1E, CADPS, CALM1, CALU, CAMK2G, CAMTA2, CANX, CASK, CASP4, CASP7, CBFB, CBR4, CBX1, CBX3, CCDC6, CCKAR, CCNB1, CCNB2, CCND1, CCND2, CCNF, CCT2, CCT3, CCT5, CCT6A, CCT8, CD44, CD55, CD59, CD79A, CD81, CDC123, CDC16, CDC25B, CDC5L, CDK4, CDK6, CDK7, CDK8, CDKN1A, CDKN1B, CDKN3, CDV3, CEACAM1, CEACAM6, CEACAM7, CEBPB, CEBPZ, CEMIP, CENPF, CERS6, CES2, CETN2, CETN3, CFTR, CHSY1, CIB1, CKAP5, CKB, CKS2, CLASP2, CLCA1, CLDN7, CLDN8, CLEC3B, CLIC4, CLIP1, CLNS1A, CNBP, CNIH1, CNPY2, COG5, COL17A1, COL9A1, COPB2, COPS2, COPS5, COPS8, CORT, COX11, CPM, CPNE3, CPOX, CREB3L2, CREG1, CRYZ, CSE1L, CSTF1, CTNND1, CTPS1, CTSA, CTSD, CTSH, CUL4B, CXCL2, CXCR3, CYC1, CYP3A5, CYP4B1, CYP4F12, DAP3, DARS1, DCTD, DCTN6, DDHD2, DDI2, DDIT4, DDOST, DDT, DDX1, DDX10, DDX21, DDX3Y, DDX5, DEFB1, DEGS1, DHX9, DICER1, DIMT1, DKC1, DLGAP5, DMBT1, DNAJA1, DNAJB6, DNAJC9, DOCK4, DPM1, DPYSL2, DR1, DRG1, DSC2, DUSP5, DUT, DYNLT3, DYRK2, E2F3, E2F4, E2F5, EBNA1BP2, EBP, EDN3, EED, EEF1A1, EEF1B2, EEF1D, EEF1E1, EEF2, EFNA2, EFNA3, EFNB2, EHBP1, EIF1AX, EIF3C, EIF3D, EIF3E, EIF3F, EIF3H, EIF3I, EIF3M, EIF4A1, EIF4A3, EIF4B, EIF4E, EIF4EBP1, EIF4H, EIF5B, ELF4, ELOC, ELOVL5, ELP1, EMC2, EMG1, EMILIN1, EMP1, EMX2, ENC1, ENSA, EPB41L2, EPB41L3, EPHA5, EPHB2, EPOR, EPRS1, ERH, ESD, ETF1, ETHE1, ETS2, EXOSC7, EXOSC8, EZH2, FABP1, FARSA, FASN, FBXO21, FCGBP, FCGRT, FDPS, FEN1, FETUB, FGA, FGF8, FGFR1, FGFR2, FGL2, FKBP9, FMO5, FNBP1L, FNBP4, FNTA, FOXH1, FPGT, FTH1, FTL, FTO, FUCA1, FXYD3, G3BP1, GABARAPL1, GAK, GALNS, GANAB, GCLC, GCN1, GCSH, GFUS, GGCT, GGH, GIPC1, GLO1, GLRX, GLS, GLUL, GMPS, GNA11, GNAS, GNG10, GORASP2, GPA33, GPI, GPN1, GPNMB, GPRC5A, GPSM2, GPX1, GPX2, GRIP2, GRK2, GRSF1, GSTP1, GTF2H1, GTF3A, GUCA2A, GUCA2B, GYG1, GYPA, H2AZ1, H2AZ2, H2BC5, H3-3B, H3C10, H4C6, HAX1, HCRTR1, HDAC2, HEBP2, HLA-C, HLA-F, HMGA1, HMGB2, HMGCS2, HMGN1, HMGN2, HMGN3, HMMR, HMOX1, HNRNPA0, HNRNPA1, HNRNPA2B1, HNRNPA3, HNRNPC, HNRNPDL, HNRNPM, HNRNPR, HNRNPU, HOXA9, HPGD, HPRT1, HSBP1, HSD11B2, HSD17B2, HSD17B4, HSD3B2, HSF2, HSF4, HSP90AA1, HSP90AB1, HSPA13, HSPA5, HSPA8, HSPA9, HSPD1, HSPE1, HTATSF1, HUWE1, IARS1, IBTK, IDH1, IDH3B, IFITM1, IFITM3, IFT25, IGSF3, IKBKG, IL17RA, IL18, IL6R, ILF2, ILF3, IMP4, IMPDH2, IPO5, IPO7, IQGAP2, IRAK1BP1, IRS1, IRS2, ITGA6, ITGB3BP, ITGB5, ITPA, JARID2, JCHAIN, JUND, KANK1, KARS1, KAT8, KCNC3, KCNK3, KDELR1, KDM1A, KDM3A, KHDC4, KIAA0513, KIF11, KIF1C, KIF2A, KLF6, KLF9, KLK3, KPNA2, KRIT1, KRT18, KRT20, LAGE3, LAMC1, LAMP2, LAMTOR5, LANCL1, LAPTM4B, LASP1, LBR, LDHB, LEPROT, LGALS2, LGALS3, LGALS4, LGR5, LHFPL2, LIG3, LILRA4, LIPA, LITAF, LMNB2, LMTK2, LMX1B, LPCAT3, LPGAT1, LPIN1, LRBA, LRIG1, LRP4, LRPPRC, LRRN2, LSM14A, LSM3, LSM5, LSM7, LTA4H, LUC7L3, LY75, LYPLA1, M6PR, MACROH2A1, MAD2L1, MAFF, MAGED1, MAGOH, MALL, MAOA, MAP3K5, MAP3K7, MAPK14, MAPK3, MAPK9, MAPKAPK3, MAPRE3, MARCHF7, MCFD2, MCM2, MCM6, MCM7, MDC1, MDN1, MED21, MELK, MEST, METAP1, METTL13, MGLL, MICAL2, MIF, MIPEP, MKI67, MLEC, MLLT3, MMD, MMP15, MORF4L2, MPHOSPH9, MRPL3, MRPS12, MRPS18B, MSH2, MT1B, MT1E, MT1F, MT1G, MT1H, MTDH, MTHFD1, MTHFD2, MTMR1, MTMR6, MTX2, MUC2, MXI1, MYB, MYC, MYCBP2, MYH9, MYL3, MYLK, MYO10, MYO1B, MYO1C, MYO9B, MYOM1, NAAA, NAB1, NACA, NAE1, NAP1L1, NCBP2, NCF1, NCKAP1, NCOA2, NDC80, NDRG1, NDUFA1, NDUFA5, NDUFAB1, NDUFS5, NEBL, NEK4, NFATC3, NFATC4, NFE2L2, NFE2L3, NFIX, NFYB, NHERF1, NIPSNAP2, NME1, NME2, NOAZFP, NOLC1, NONO, NOP56, NOX1, NPM1, NR2C1, NR3C2, NREP, NSA2, NSL1, NUCLEOLIN, NUP133, NUP155, NUP205, OARD1, OAT, ODC1, OGT, OLFM4, OPA1, OSBPL8, OTUD4, OXA1L, P2RX4, PA2G4, PABPC1, PABPC4, PADI2, PAICS, PAIP1, PAM, PAPSS1, PAPSS2, PARG, PARK7, PARM1, PARP1, PCBP2, PCCB, PCK1, PCLAF, PCNA, PDCD6, PDE9A, PDGFA, PDGFRA, PDIA6, PDS5A, PEX1, PEX3, PEX7, PF4, PFDN4, PFDN5, PFKM, PFN2, PGAP1, PGD, PHB2, PIGF, PIM1, PITRM1, PLA2G10, PLAGL1, PLCB1, PLCD1, PLOD2, PLP2, PLPP1, PLS1, PLS3, PMS1, PNISR, PNN, PNPLA2, POLD2, POLE3, POLR2G, POLR2I, POLR2L, POMC, PON2, POP5, POU2F2, PPIA, PPIB, PPID, PPL, PPM1H, PPP1R12A, PPP1R2, PPP3CB, PPT1, PRB2, PRB4, PRDX2, PRDX3, PRDX4, PRDX6, PRH1, PRIM1, PRIM2, PRKAR1A, PRKDC, PRKRA, PRMT1, PRNP, PROS1, PRPS2, PRSS22, PRSS3, PRSS8, PSG11, PSIP1, PSMA1, PSMA2, PSMA3, PSMA4, PSMA5, PSMB2, PSMB3, PSMB4, PSMB5, PSMB7, PSMC1, PSMC2, PSMC5, PSMC6, PSMD10, PSMD12, PSMD14, PSMD6, PSMD7, PSMD8, PSMF1, PSMG1, PTCRA, PTDSS1, PTK2, PTP4A1, PTPN11, PTPN12, PTPN4, PTPRF, PTPRK, PTPRN, PTPRR, PTPRS, PUF60, PUM1, PWP1, PYY, R3HDM1, RABGGTB, RACK1, RAD21, RAD23B, RAE1, RAN, RANBP1, RAP1GDS1, RAPGEF2, RARS1, RASA1, RB1, RBCK1, RBL2, RBM39, RBMX, RCHY1, RCN1, RCOR1, REV3L, RFXANK, RHEB, RIDA, RIOK3, RNF103, RNF216, RNF6, RNPS1, RPA1, RPA3, RPIA, RPL10, RPL10A, RPL11, RPL12, RPL13, RPL13A, RPL14, RPL15, RPL17, RPL18, RPL18A, RPL19, RPL21, RPL22, RPL23, RPL23A, RPL27, RPL27A, RPL28, RPL29, RPL3, RPL31, RPL32, RPL34, RPL35, RPL36A, RPL37, RPL37A, RPL4, RPL5, RPL6, RPL7, RPL8, RPL9, RPLP0, RPLP1, RPLP2, RPN2, RPP40, RPS10, RPS12, RPS14, RPS15, RPS15A, RPS16, RPS17, RPS19, RPS2, RPS20, RPS21, RPS23, RPS24, RPS25, RPS26, RPS3, RPS3A, RPS4X, RPS5, RPS7, RPS8, RPS9, RPSA, RRM1, RRP1B, RUNX1, S100A11, SAP18, SCML2, SCNN1A, SCRN1, SDC4, SEC13, SEC24B, SEC61B, SEC63, SECTM1, SELENBP1, SELENOP, SEMA3C, SEMA6A, SERBP1, SERP1, SET, SF3A2, SFN, SFTPB, SFTPC, SH3BP1, SHOX2, SKIC3, SLBP, SLC11A2, SLC12A2, SLC16A5, SLC17A4, SLC1A1, SLC20A1, SLC22A5, SLC25A5, SLC25A6, SLC26A2, SLC26A3, SLC29A1, SLC36A1, SLC36A2, SLC39A6, SLC39A8, SLC4A4, SLC4A7, SLC67A1, SLC6A8, SLC7A1, SLC7A5, SLC9A1, SMARCA4, SMARCC1, SMC3, SMC4, SMPDL3A, SND1, SNRNP200, SNRNP40, SNRPA, SNRPB, SNRPB2, SNRPD2, SNRPE, SNRPF, SNRPG, SOD3, SON, SORBS3, SORD, SOSTDC1, SOX9, SPAG7, SPINK1, SPINT1, SPP1, SQLE, SRD5A1, SRGAP2, SRI, SRP72, SRP9, SRPK1, SRSF1, SRSF11, SRSF2, SRSF3, SRSF6, SRSF7, SSB, SSBP1, SSRP1, ST13, ST6GAL1, STAT1, STEAP1, STK3, STOM, STRAP, SULT1A1, SUMO1, SUZ12, SVIL, SYN1, SYNCRIP, SYNPO, SYPL1, TACC1, TAF9, TARDBP, TARS1, TAX1BP3, TBCA, TBCE, TBL2, TCEA1, TCEAL4, TCERG1, TCF12, TCF3, TCF7, TCFL5, TCP1, TDP2, TENT4A, TERF1, TFAM, TGFBI, TGFBR3, TGM2, THUMPD1, TIA1, TIAL1, TIMM17A, TIMP1, TKT, TM4SF1, TM9SF2, TMED3, TMED5, TMEM123, TMEM147, TMEM97, TMF1, TMSB10, TMX4, TNFAIP3, TNFRSF1A, TOMM20, TOMM34, TOMM70, TOP2B, TOPBP1, TOX3, TP53BP2, TPT1, TPX2, TRA2A, TRA2B, TRAF3IP2, TRAF5, TRAP1, TRIM2, TRIM31, TRIO, TRIP13, TRIP6, TRRAP, TSNAX, TSPAN3, TSPAN5, TSPAN7, TSPYL4, TST, TTC3, TUBA1A, TUBGCP3, TUG1, TUT4, TXN, TXNDC9, TXNIP, TYRO3, U2AF1, UBA2, UBA3, UBE2C, UBE2I, UBE2J1, UBE2L3, UBE2N, UBE3B, UBR5, UBXN8, UCHL3, UFL1, UGCG, UGDH, UGT2B15, UGT2B17, UMPS, UNG, UPF2, UPF3A, UPP1, UQCRB, UQCRFS1, URI1, USP1, USP10, USP24, USP6, USP9X, UTF1, UTP18, UTP3, VAPA, VBP1, VCY1B, VDR, VLDLR, VSNL1, WASHC4, WDR18, WDR77, WFS1, XBP1, XPA, XPO1, XPOT, XRCC5, XRCC6, YAF2, YBX1, YBX3, YTHDC1, YWHAE, ZBTB18, ZC3H15, ZFR, ZG16, ZMYM2, ZMYND8, ZNF146, ZNF318, ZNHIT3, ZWINT, ZZEF1, ZZZ3
Column: pgen.1001231.s011.xls-Tabelle1-Gene_Symbol
Caption: genes underexpressed at least two-fold in tumors relative to their normal controls (Figure S3, **Table S6**)  Differential gene expression in four colorectal cancers and matched normal tissues. SAM analysis of microarray data (Affymetrix HG-U95A), FDR <0.05, fold change >2.(0.23 MB XLS)  Click here for additional data file

Paper: PMC2996331
